Source: Rummagene, which extracts columns of genes from supplementary tables. Genes are given as human symbols even where the study used another organism, and not in the table's order.

Genes (219): ACACA, ACTG1, ACTG2, ACTL6A, ACTN2, ALB, ALYREF, AMER3, ANXA2, APEX1, AZGP1, BUB3, C1QTNF4, CALM2, CALML5, CCT5, CEBPG, CFAP45, CFL1, CHTOP, CIRBP, CLEC16A, CNMD, CYP4F22, DAZAP1, DBF4B, DCD, DDX17, DDX21, DDX3X, DDX5, DHX9, DNAH12, DSG1, DSP, EEF1A1, EEF1D, EEF1G, EEF2, EIF4A2, ELAVL1, EXOC5, EXOSC3, EXOSC4, FAM153A, FGA, FLG, FLG2, GAPDHS, GOLGA3, GRAMD4, GTF2I, H1-0, H1-10, H1-2, H1-3, H1-4, H2AZ2, H2BC15, H3-3B, H4C1, HLTF, HMGA1, HMGA2, HMGB1, HMGB2, HMGB3, HMGN1, HMGN3, HNRNPA0, HNRNPA1, HNRNPA2B1, HNRNPA3, HNRNPAB, HNRNPC, HNRNPD, HNRNPDL, HNRNPH1, HNRNPK, HNRNPLL, HNRNPM, HNRNPR, HNRNPU, HOXB9, HSPA6, HSPD1, IRAG2, ITPR1, ITSN2, JUP, KHDRBS1, KHSRP, KLHL17, KNDC1, KPNA2, KYAT1, LBR, LGR6, LIG3, LOC102724428, LOC102724594, LSR, MAGEE1, MAP3K19, MAZ, MCCC1, MCCC2, MYBBP1A, MYO16, NAT10, NF1, NOLC1, NPM1, NRIP2, NUCLEOLIN, NUMA1, NUP214, NUP98, OR12D2, PARD6G, PARP1, PC, PCBP1, PCCA, PCCB, PHGDH, PIP, PKHD1, POGZ, PPP1R21, PRDX1, PRKDC, PRSS3, PTBP1, RAB21, RALY, RAN, RASEF, RASSF4, RBBP4, RBM14, RBM39, RBMX, RBPJ, RECQL, REPIN1, RFC3, RPA1, RPA2, RPL10, RPL11, RPL13, RPL13A, RPL15, RPL18, RPL18A, RPL19, RPL23A, RPL27, RPL27A, RPL28, RPL29, RPL34, RPL35, RPL36A, RPL4, RPL6, RPL7, RPL8, RPN2, RPS14, RPS18, RPS19, RPS20, RPS3, RPS4X, RPS7, RPS8, RRP1B, S100A8, SBNO1, SCN5A, SERBP1, SERPINB4, SFPQ, SKA2, SLC25A3, SLC25A5, SLK, SMARCE1, SMC1A, SNRNP200, SNRPA, SNRPB2, SOAT1, SPRR2F, SRBD1, SRP72, SRSF3, SSB, SSBP1, SSX3, SUB1, SYNE1, TANK, TFAM, TGM3, TIAL1, TIAM1, TOP1, TUBB, TUBB4B, U2AF2, ULBP1, VIM, XRCC5, XRCC6, YBX1, ZACN
Column: DataSheet1.docx-5-Gene_name
Caption: Click here for additional data file

Paper: PMC8967323
